Source: Rummagene, which extracts columns of genes from supplementary tables. Genes are given as human symbols even where the study used another organism, and not in the table's order.

Genes (2038): AACS, AAGAB, ABCB5, ABCB9, ABCC10, ABCC4, ABCC5, ABCD1, ABHD4, ACACA, ACBD6, ACBD7, ACLY, ACSBG2, ACSL4, ACTL6A, ACTL6B, ACTL8, ACTN4, ACTR8, ADAD1, ADAM15, ADAM22, ADAM23, ADAMTS16, ADAMTS20, ADCY6, ADD1, ADM2, ADRA2C, ADSL, AFF2, AFG2A, AFP, AGAP1, AGBL3, AHRR, AKIP1, AKR1B10, AKR1B15, ALCAM, ALDH18A1, ALG6, ALPI, ALPK2, ALX1, ALX3, AMBN, AMBRA1, AMMECR1, AMN1, ANAPC5, ANKRD13B, ANKRD27, ANKRD29, ANKRD30A, ANKRD33, ANKRD34A, ANKRD34B, ANKRD45, ANKRD52, ANKS1B, ANKS6, ANLN, ANO10, ANO2, ANP32E, ANXA2, AP1B1, AP2A1, APEX2, APIP, APLF, APLN, APOBEC3B, AQP10, ARF3, ARHGAP11A, ARHGAP11B, ARHGAP19, ARHGAP28, ARHGAP39, ARHGEF11, ARHGEF18, ARHGEF37, ARID3A, ARID3B, ARL17A, ARL2BP, ARL4A, ARL6IP6, ARPC5, ARPP19, ASAP3, ASB11, ASB15, ASB16, ASF1A, ASF1B, ASPM, ASPNAT, ASRGL1, ASZ1, ATAD2, ATAD5, ATAT1, ATF6B, ATG7, ATP2A2, ATP4A, ATP6AP1, ATP6V0A4, ATP6V1E2, ATP6V1F, ATXN2, ATXN7L3, ATXN7L3B, AURKA, AURKB, AXDND1, B4GALNT1, B4GALNT2, BAIAP2L2, BAK1, BARX1, BAX, BCAM, BCAN, BCAS1, BCAS4, BCAT2, BCL7A, BCL9, BCL9L, BCORL1, BCR, BEND3, BFSP1, BFSP2, BIRC5, BLM, BLOC1S3, BLTP2, BLVRA, BMF, BOLA3, BPGM, BRAP, BRCA1, BRDT, BRI3BP, BRIP1, BRPF1, BSND, BTG3, BTNL3, BTNL8, BUB1, BUB1B, BUB3, BUD13, C10orf88, C12orf56, C17orf58, C17orf75, C18orf54, C1GALT1, C1QL1, C1QL4, C1QTNF9B, C1orf216, C20orf202, C20orf96, C21orf58, C2CD4D, C2orf15, C2orf66, C4orf46, C5orf34, C5orf58, C9orf40, C9orf57, CA10, CA12, CABLES2, CABYR, CACNA1E, CACNG1, CACNG4, CAD, CADPS2, CAGE1, CALCR, CAMK2G, CAMK2N2, CAMKV, CANT1, CAP2, CAPN1, CAPN9, CARD18, CASC3, CASK, CASP2, CBFA2T2, CBR3, CBX1, CBX2, CBX3, CBX4, CBX5, CBX8, CCDC110, CCDC134, CCDC138, CCDC142, CCDC15, CCDC28B, CCDC34, CCDC43, CCDC77, CCDC93, CCDC97, CCL20, CCL25, CCNA2, CCNB1, CCNB2, CCNE1, CCNE2, CCNF, CCNK, CCNO, CCT6A, CD109, CD24, CDC20, CDC20B, CDC23, CDC25A, CDC25B, CDC25C, CDC45, CDC6, CDC7, CDCA2, CDCA3, CDCA4, CDCA5, CDCA7, CDCA7L, CDCA8, CDH10, CDH18, CDH24, CDH8, CDH9, CDK1, CDK2, CDK4, CDK5R1, CDK5RAP2, CDK7, CDKAL1, CDKN2A, CDKN2B, CDKN2C, CDKN3, CDON, CDT1, CDX2, CDYL, CEACAM20, CEBPG, CELA3A, CELF3, CELF4, CELF5, CELSR2, CELSR3, CEND1, CENPA, CENPE, CENPF, CENPH, CENPI, CENPK, CENPL, CENPM, CENPO, CENPQ, CENPW, CEP128, CEP152, CEP19, CEP250, CEP55, CEP72, CEP78, CEP85, CEP89, CETN2, CFAP144, CGA, CHAF1A, CHAF1B, CHD1L, CHD4, CHEK1, CHEK2, CHGA, CHML, CHODL, CHP2, CHRM3, CHRM4, CHRNA3, CHRNA5, CHRNB2, CHRNB4, CHST14, CHST5, CHST6, CIB2, CIT, CIZ1, CKAP2, CKAP2L, CKAP4, CKAP5, CKLF, CKLF-CMTM1, CKMT1A, CKMT1B, CKS2, CLCC1, CLCN1, CLCNKA, CLDN19, CLEC2L, CLGN, CLIC1, CLSPN, CLUL1, CLVS2, CMTM4, CNFN, CNGB3, CNKSR2, CNNM4, CNOT10, CNOT3, CNOT6, CNOT8, CNR1, CNTNAP4, COCH, COL24A1, COL2A1, COLEC12, COMMD2, COMMD8, COPG2, CORO2A, COX7B2, COX8C, CPA2, CPA6, CPAP, CPD, CPSF3, CREB3L2, CREG2, CRHR2, CRISP2, CRNKL1, CS, CSAG1, CSE1L, CSMD1, CSMD2, CSMD3, CSNK1D, CSNK1G1, CSNK2A1, CSPG5, CSTA, CSTB, CSTF2, CSTF3, CSTL1, CSTPP1, CT45A5, CTAG2, CTDSP2, CTPS2, CTSA, CTXN2, CUEDC1, CWF19L1, CXCL17, CYB561D1, CYP19A1, CYP27C1, DACH2, DAGLA, DAND5, DARS2, DBF4, DBF4B, DBR1, DCAF12L1, DCAF12L2, DCAF4L1, DCAF4L2, DCAF7, DCAF8L1, DCAF8L2, DCC, DCDC1, DCLK3, DCLRE1B, DCLRE1C, DCP2, DCST1, DCTN1, DCTN2, DDN, DDOST, DDX11, DDX20, DDX23, DDX27, DDX4, DDX53, DEK, DENR, DEPDC1, DEPDC1B, DFFA, DGKB, DGKI, DGKK, DHDH, DHX35, DHX37, DHX40, DHX57, DIAPH3, DIO2, DISP2, DKK1, DKKL1, DLG5, DLGAP5, DLK1, DLK2, DLX1, DLX2, DLX5, DLX6, DMC1, DMWD, DNAH11, DNAH12, DNAH14, DNAH3, DNAJB11, DNAJB6, DNAJC14, DNAJC2, DNAJC5, DNAJC6, DNAJC9, DNAL4, DNM1L, DNMT1, DNMT3A, DNMT3B, DOCK3, DONSON, DPF1, DPF2, DPP3, DQX1, DRC10, DRC9, DRGX, DROSHA, DRP2, DSCC1, DSN1, DSTYK, DTL, DTNA, DTYMK, DUS4L, DUSP12, DUSP7, DUSP9, DVL2, DVL3, DYDC2, DYNC1H1, DYNC2LI1, DZIP3, E2F1, E2F2, E2F3, E2F5, E2F6, E2F7, E2F8, ECT2, EDC3, EED, EFCAB11, EFNA3, EFTUD2, EGF, EID2B, EIF2B1, EIF2S3, ELAVL1, ELAVL2, ELFN2, ELOVL1, ELOVL3, EML6, EMX1, ENAH, ENOPH1, ENPP6, ENTPD2, ENTREP3, EPDR1, EPHA5, EPHX4, EPPK1, EPS8L3, ERC2, ERCC3, ERCC6L, ERCC8, ERMP1, ESCO2, ESM1, ESPL1, ESYT3, ETAA1, ETV4, EVI5L, EVX1, EXO1, EXOG, EXOSC10, EXOSC9, EXT2, EXTL3, EYA1, EYA4, EZH2, FABP6, FADS1, FADS2, FAF2, FAIM, FAM111B, FAM133A, FAM161A, FAM168B, FAM171A2, FAM178B, FAM24B, FAM53C, FAM90A1, FANCB, FANCD2, FANCE, FANCF, FANCG, FANCI, FANCM, FATE1, FBF1, FBN3, FBXL18, FBXL20, FBXL22, FBXO27, FBXO32, FBXO36, FBXO43, FBXO45, FBXW10, FBXW10B, FEN1, FER1L5, FER1L6, FERMT1, FEZF1, FGD1, FGF12, FGF13, FGF19, FHAD1, FIGNL1, FIGNL2, FIRRM, FITM2, FKBP11, FKBP1A, FKBP1B, FKBP6, FKBP9, FLRT1, FLVCR1, FLYWCH2, FMN2, FMO1, FN3KRP, FNDC8, FNTB, FOXD2, FOXG1, FOXK1, FOXL2, FOXM1, FOXN4, FOXRED2, FSIP2, FSTL4, FSTL5, FTSJ3, FUCA2, FUNDC1, FUT2, FZD6, G6PC3, G6PD, GAB4, GABRA2, GABRA3, GABRG2, GABRG3, GABRQ, GABRR3, GAD1, GAGE1, GAGE12J, GAGE2A, GALNT10, GALNT13, GAST, GBF1, GCG, GCM1, GCNT3, GDAP1, GDF1, GDF10, GDPD1, GGNBP2, GHRHR, GINS1, GINS2, GINS3, GINS4, GJA10, GJA9, GJB7, GJD3, GLA, GLB1L, GLB1L3, GLDN, GLMN, GLP1R, GM2A, GMNN, GMPS, GNA12, GNAL, GNAZ, GNB1, GNB5, GNG4, GNGT1, GNPDA1, GNS, GOLGA3, GOLGA6L9, GOLPH3L, GOLT1B, GPATCH1, GPC3, GPD1L, GPD2, GPR107, GPR137C, GPR150, GPR158, GPR19, GPR37L1, GPR39, GPRC5D, GPRIN1, GPSM2, GRAMD1A, GRB2, GRIA2, GRIK4, GRIN2C, GRN, GRPEL2, GSDMC, GSK3A, GSTA4, GSTCD, GTF2E1, GTF2H2, GTF2IRD1, GTF3C1, GTF3C2, GTPBP2, GTSE1, GTSF1, GUCY2C, GXYLT2, HAPLN1, HAUS1, HAUS2, HAUS3, HAUS5, HAVCR1, HBE1, HCAR1, HCFC1, HCN2, HDAC1, HDAC11, HDAC2, HDGFL1, HEATR6, HELLS, HEPACAM2, HIC2, HIF1AN, HJURP, HLTF, HMGA1, HMGA2, HMGB2, HMGN1, HMGN4, HMGXB3, HMMR, HNRNPA3, HNRNPUL1, HNRNPUL2, HOXA10, HOXA11, HOXA13, HOXA3, HOXA5, HOXA6, HOXA7, HOXA9, HOXB13, HOXC10, HOXC13, HOXC5, HOXC6, HOXC9, HOXD1, HOXD10, HOXD11, HOXD13, HOXD3, HOXD4, HOXD8, HOXD9, HPDL, HPS4, HS6ST2, HS6ST3, HSDL1, HSF2, HSF2BP, HSPA14, HTR1D, HTR2C, HTR3B, HTR4, HTT, HYOU1, IBSP, ICMT, IFT52, IFT54, IFT56, IFT81, IGDCC3, IGDCC4, IGF2BP1, IGF2BP2, IGF2BP3, IGSF1, IGSF3, IKBIP, IL12A, IL17D, IL1RAPL1, IL31, IL31RA, ILDR2, INCENP, INPP5J, INSC, INSL6, INSRR, INTS8, IP6K1, IPO9, IQCB1, IQCC, IQGAP3, IRAK1, IRAK1BP1, IRGQ, IRX3, IRX5, IRX6, ISL2, ISM2, ISX, ITGA6, ITGB1BP1, ITGB3BP, ITGB5, ITPKA, IZUMO1, JARID2, JRKL, KATNB1, KAZALD1, KCNC1, KCNE3, KCNG3, KCNH5, KCNH6, KCNJ11, KCNJ6, KCNMB3, KCNN1, KCTD5, KCTD7, KDM1A, KDM4A, KDM4D, KDM5B, KHDC1L, KHSRP, KIAA0319L, KIAA1210, KIAA1328, KIAA1549, KIAA1614, KIF11, KIF14, KIF15, KIF18A, KIF18B, KIF20A, KIF20B, KIF23, KIF24, KIF2C, KIF3B, KIF4A, KIF7, KIFC1, KIN, KLC2, KLC3, KLF13, KLHDC8A, KLHL23, KLHL31, KLHL34, KLHL38, KLHL7, KNTC1, KPNA2, KPNA7, KPNB1, KRABD5, KREMEN1, KRT12, KRT20, KRTAP7-1, L3MBTL1, LAMA3, LAMB4, LAMC1, LAPTM4B, LARP1, LARP4B, LASP1, LCLAT1, LCN2, LCORL, LCTL, LDLRAD1, LEKR1, LGALS14, LHFPL4, LHX3, LHX4, LHX9, LIG1, LIG3, LIMK1, LIN28A, LIN28B, LIN9, LLGL1, LMNB1, LMNB2, LRFN2, LRFN5, LRIF1, LRP11, LRP2, LRP4, LRR1, LRRC1, LRRC26, LRRC3B, LRRC42, LRRC57, LRRC8D, LSM14A, LSM14B, LTA4H, LUZP4, LY6K, LYG2, LYPD1, LYRM2, LYSMD4, LYZ, MACROD2, MAD2L1, MAEL, MAFA, MAFG, MAGEA1, MAGEA10, MAGEA11, MAGEA12, MAGEA3, MAGEA4, MAGEA6, MAGEA8, MAGEB1, MAGEB16, MAGEB2, MAGEB6, MAGEC1, MAGEC2, MAGEC3, MAGED1, MAGED2, MAGEE1, MAMSTR, MANEAL, MAP2, MAP3K13, MAP3K4, MAP4, MAP4K2, MAP4K4, MAP7D2, MAPK12, MAPK3, MAPK8IP2, MAPK9, MAPKAPK3, MAPKAPK5, MAPKBP1, MAPT, MARK4, MASTL, MAVS, MCCD1, MCM10, MCM2, MCM3, MCM4, MCM5, MCM6, MCM7, MCM8, MCU, MDGA2, MDK, MED20, MED22, MED24, MEGF8, MELK, MEMO1, MEOX2, MEP1A, MEPE, MESP1, MESP2, METAP1, METTL3, METTL4, METTL6, MEX3A, MEX3D, MFF, MFSD2B, MGAT4A, MICALL1, MID1IP1, MIOX, MIPOL1, MIS18A, MISO1, MITD1, MKI67, MKKS, MKRN3, MLEC, MLLT11, MMEL1, MMP11, MMS19, MMS22L, MND1, MNS1, MOSPD1, MPHOSPH6, MPP7, MPV17, MPZL1, MRAP2, MRPL50, MRS2, MS4A10, MSH2, MSH4, MSH6, MSI1, MSMB, MTA3, MTBP, MTHFD1L, MTNAP1, MTNR1B, MTOR, MUC13, MUC15, MYADML2, MYB, MYBL1, MYBL2, MYBPC1, MYBPHL, MYCBP, MYCN, MYH1, MYLK2, MYLK3, MYO18B, MYO19, MYO1A, MYO1H, MYO5C, MYT1, MZT1, NAA11, NAA38, NAA40, NAALADL1, NAE1, NANP, NAP1L1, NAPB, NBPF4, NCAPD2, NCAPG, NCAPG2, NCAPH, NCBP2, NCDN, NCSTN, NDC80, NDRG1, NDRG3, NDST4, NEB, NECAB3, NEDD4L, NEIL3, NEK2, NEU1, NHSL3, NIF3L1, NIPA2, NIPAL3, NKAIN1, NKAIN2, NKIRAS2, NKX2-2, NKX3-2, NLK, NLRP4, NMB, NME6, NOMO1, NONO, NOS2, NPB, NPC1, NPEPPS, NPFFR2, NPHS1, NPPB, NPTN, NQO1, NR0B1, NR2E1, NR5A1, NRAS, NRCAM, NRG2, NRM, NT5DC3, NUAK1, NUCB2, NUDT1, NUDT17, NUF2, NUP107, NUP205, NUP210, NUP37, NUP43, NUP62, NUP85, NUP93, NUSAP1, NXF2, NXF2B, NXPH1, NXPH4, NXT2, OGG1, OIP5, OLA1, OLFM3, ONECUT2, OPA3, OPHN1, OPN1SW, OPTN, OR12D2, OR13A1, OR1F1, OR2B6, OR4N4, OR51B5, OR56A3, OR7C1, OR8G5, ORC1, ORC3, ORC6, OSBP2, OSBPL3, OSGEPL1, OSR2, OTUB2, OTX1, P2RX4, P4HA2, PABPC3, PACSIN1, PACSIN2, PAFAH1B3, PAGE1, PAGE2, PAGE2B, PAGE5, PAK1, PAK6, PALB2, PANX3, PAQR4, PARD6G, PARG, PARN, PARP2, PATZ1, PAX6, PAX8, PAXIP1, PBK, PCIF1, PCNA, PCSK1, PCSK1N, PCSK5, PDCD7, PDCL, PDCL3, PDE6A, PDGFRL, PDIA2, PDSS1, PDZD11, PEG10, PFAS, PFDN4, PFKFB2, PFKFB4, PFN4, PGBD1, PGC, PGD, PGS1, PHEX, PHF14, PHGR1, PI15, PI4KA, PIAS3, PIF1, PIGC, PIGF, PIGG, PIGS, PIGU, PIGX, PIGZ, PIK3R2, PIP4K2B, PIP4K2C, PITX1, PITX2, PKIB, PKMYT1, PKN1, PKN3, PKP4, PLA2G1B, PLA2G4C, PLAG1, PLCB1, PLCD4, PLCG1, PLCH1, PLEKHH1, PLK1, PLK4, PLOD3, PLXNC1, PM20D2, PMCH, PMFBP1, PNCK, PNMA3, PNMA5, POC1A, POC5, POGK, POLA1, POLA2, POLD1, POLD3, POLDIP3, POLE2, POLG2, POLQ, POLR3A, POLR3F, POM121C, PON2, POP1, POPDC3, PORCN, POTEE, POTEF, POTEM, POU2F1, POU2F3, POU3F2, PPARG, PPEF1, PPFIA3, PPHLN1, PPIH, PPIL6, PPIP5K1, PPM1E, PPM1F, PPME1, PPP1CC, PPP1R14D, PPP4R1, PPP5C, PPP6R1, PPT2, PRAME, PRC1, PRDM4, PRDM7, PRDM9, PRELID2, PRIM1, PRIM2, PRKAA2, PRKCA, PRKCI, PRMT3, PRPF38A, PRPF4, PRR11, PRR12, PRR15, PRR19, PRR7, PRRC2A, PRRT3, PRSS56, PRTFDC1, PSG4, PSMA8, PSMD10, PSMD14, PSPC1, PSPH, PSRC1, PTGFRN, PTH2R, PTPDC1, PTPN23, PTPRA, PTPRF, PTPRJ, PTTG1, PUS7, PXDNL, PXMP4, PYCR1, PYDC1, PYGB, QRICH1, QSOX2, R3HDM1, RAB11FIP4, RAB15, RAB23, RAB3A, RAB3B, RAB3C, RAB5B, RABIF, RACGAP1, RAD1, RAD18, RAD51, RAD51AP1, RAD51B, RAD51C, RAD51D, RAD54B, RAD54L, RAD9B, RAE1, RALA, RALBP1, RALY, RAP2A, RBBP4, RBBP7, RBFOX1, RBL1, RBM15B, RBM19, RBM3, RBM45, RBM46, RBMX, RBP2, RCC1, RCE1, RCN2, RDH8, RDM1, RECQL4, REEP2, REEP4, REG1A, REG1B, REG3A, RFC3, RFC4, RFC5, RFPL4B, RFT1, RFWD3, RFX5, RFX6, RFXAP, RGS20, RGS9BP, RHEBL1, RHO, RHOBTB2, RHOXF2, RHOXF2B, RIBC2, RIMS2, RIMS3, RIPK2, RIPPLY2, RMI2, RNASEH2A, RNASEH2B, RNF144A, RNF157, RNF17, RNF183, RNF213, RNF214, RNF216, RNF224, RNF26, RNF34, RNF4, RNF41, RNF44, RNF8, RNFT2, RNPS1, ROBO1, RP1, RPA1, RPAP1, RPIA, RPL10L, RPL39L, RPRM, RPRML, RPS6KC1, RPSA2, RPTOR, RRAGD, RRM1, RRM2, RRP1B, RTBDN, RTKN2, RTN2, RTN3, RUMY1, RUMY2, RUMY4, RUNDC1, RUSC1, S100A10, S100P, SAAL1, SACK1D, SAE1, SAGE1, SALL2, SALL4, SAMD1, SAMD13, SAP130, SAP30, SART3, SASS6, SATB2, SCAMP5, SCARA3, SCGN, SCML2, SCN1A, SCRT1, SCUBE3, SEC61A1, SEMA3F, SEMA4F, SENP1, SEPHS1, SERPINI1, SESTD1, SEZ6, SEZ6L2, SF3A3, SF3B3, SFN, SGCE, SH2D4B, SH3RF2, SHC3, SHCBP1, SHKBP1, SHOX2, SHQ1, SI, SIGLEC15, SIPA1L2, SIPA1L3, SIX1, SIX2, SIX4, SKA1, SKA2, SKA3, SLBP, SLC12A5, SLC1A4, SLC22A16, SLC22A23, SLC22A8, SLC25A19, SLC25A43, SLC26A2, SLC26A3, SLC26A6, SLC26A7, SLC28A2, SLC29A4, SLC2A11, SLC2A5, SLC30A8, SLC34A3, SLC35A2, SLC35E1, SLC36A1, SLC36A2, SLC38A12, SLC38A6, SLC38A8, SLC39A4, SLC41A3, SLC44A3, SLC44A5, SLC4A2, SLC5A11, SLC6A3, SLC6A4, SLC6A9, SLC7A11, SLC7A13, SLC7A14, SLC7A6, SLC7A6OS, SLC9A4, SLC9A6, SLC9D1, SLCO6A1, SLITRK1, SMAGP, SMAP1, SMARCA4, SMARCAL1, SMARCB1, SMARCC1, SMARCC2, SMARCD1, SMARCE1, SMC1B, SMC2, SMC4, SMG5, SMPD2, SMPX, SMURF1, SMYD3, SNCAIP, SNRPA1, SNX27, SNX7, SNX8, SOBP, SOCS7, SOHLH1, SOHLH2, SORCS3, SORT1, SOSTDC1, SOX12, SOX13, SOX2, SP6, SP8, SPA17, SPAG5, SPAG6, SPATA2, SPATS2, SPATS2L, SPC24, SPC25, SPDYE6, SPEF2, SPESP1, SPIN4, SPINK1, SPINK5, SPP1, SPRYD3, SPTAN1, SQLE, SRD5A3, SRGAP2, SRI, SRPK1, SRSF12, SSR1, SSRP1, SSTR5, SSX1, SSX2, SSX2B, SSX2IP, SSX3, SSX5, ST6GALNAC2, ST6GALNAC5, ST8SIA5, STAMBP, STEAP1, STEAP1B, STEAP2, STIL, STIP1, STK35, STK39, STMN1, STOX1, STRA8, STRBP, STRN4, STX1A, STX6, STXBP4, STXBP5L, STXBP6, SUB1, SUFU, SULT1C2, SULT1C3, SUN3, SUPT16H, SUPT3H, SUV39H2, SUZ12, SVIP, SVOP, SYN3, SYNGR2, SYNGR4, SYP, SYPL1, SYT1, SYT14, SYT5, TAC3, TACC3, TAF5, TAF6, TAGLN2, TAL2, TARBP1, TARDBP, TASP1, TATDN2, TBC1D14, TBC1D16, TBL1XR1, TBP, TCEAL5, TCF19, TCF24, TCHP, TCOF1, TDG, TDP1, TDRD5, TDRKH, TECRL, TERT, TET1, TEX10, TEX101, TEX11, TEX19, TFDP2, TFDP3, TFE3, TFRC, TGIF2, TGIF2LX, TGM3, THAP10, THAP8, THBS4, THEM5, THOC3, TIGD3, TIGD7, TIMELESS, TINAG, TIPIN, TK1, TKTL1, TLCD1, TLK2, TLN2, TLX2, TM4SF20, TM9SF4, TMBIM1, TMC2, TMC7, TMEFF1, TMEM106C, TMEM145, TMEM150B, TMEM164, TMEM168, TMEM17, TMEM182, TMEM184B, TMEM185B, TMEM198, TMEM201, TMEM207, TMEM209, TMEM213, TMEM237, TMEM278, TMEM50A, TMEM65, TMEM69, TMEM74, TMEM98, TMIE, TMPO, TMPRSS15, TNFSF4, TNRC18, TOB2, TOMM34, TONSL, TOP2A, TOPBP1, TOR3A, TP53I3, TP73, TPD52L2, TPM3, TPTE, TPX2, TRAIP, TRAM1L1, TRDN, TRIM16, TRIM24, TRIM31, TRIM32, TRIM37, TRIM45, TRIM50, TRIM52, TRIM59, TRIM6, TRIM65, TRIM67, TRIM68, TRIM71, TRIP13, TRIP4, TRMT2B, TRMT6, TRMT61B, TROAP, TRPM5, TSGA10IP, TSPAN10, TSPEAR, TSPO2, TSPY2, TSSK6, TTC13, TTC23L, TTC39A, TTC5, TTC9C, TTF1, TTF2, TTI1, TTK, TTL, TTLL1, TTLL4, TTLL6, TUBA1B, TUBA1C, TUBA3C, TUBA3E, TUBA4B, TUBAL3, TUBB, TUBB2B, TUBD1, TUBG1, TUFT1, TUG1, TULP3, TULP4, TXNRD1, TYMS, TYRO3, U2AF2, UBA1, UBA2, UBAP2, UBAP2L, UBD, UBE2A, UBE2C, UBE2O, UBE2S, UBE2T, UBE2U, UBE2Z, UBE3B, UBE3C, UBE4B, UBR7, UBTD2, UBXN2A, UCK2, UCN2, UGGT1, UGT2B11, UGT2B28, UGT8, UHRF1, ULK4, UNC119, UNC119B, UNC13B, UNC45A, UNC5D, UNG, UPF3B, UPK1A, UPK3A, USP1, USP11, USP22, USP27X, USP3, USP31, USP39, UTP6, UXS1, VANGL1, VAPB, VASH2, VAT1, VCX, VCX2, VCX3A, VCX3B, VGLL2, VGLL4, VHL, VIL1, VMA12, VMA21, VPS11, VPS33A, VPS33B, VPS37C, VPS45, VPS54, VRK1, VSIG10, VSX1, WASF1, WASF2, WDHD1, WDR4, WDR41, WDR62, WDR76, WDR88, WDSUB1, WFS1, WIPI1, WNK4, WSB2, WSCD1, XAGE5, XIRP2, XK, XPO1, XPO5, XPOT, XPR1, XRCC1, XRCC2, XRCC3, YEATS2, YIF1B, YKT6, YWHAH, YWHAZ, ZBED8L, ZBTB12, ZBTB24, ZBTB3, ZBTB9, ZCCHC17, ZCCHC3, ZDHHC24, ZDHHC3, ZDHHC6, ZFAT, ZFP14, ZFP62, ZFP64, ZFYVE26, ZIC1, ZIC2, ZIC4, ZIC5, ZKSCAN3, ZKSCAN4, ZKSCAN5, ZMYM3, ZNF101, ZNF107, ZNF138, ZNF142, ZNF143, ZNF184, ZNF200, ZNF207, ZNF208, ZNF257, ZNF273, ZNF28, ZNF296, ZNF30, ZNF300, ZNF319, ZNF346, ZNF391, ZNF416, ZNF440, ZNF449, ZNF468, ZNF473, ZNF474, ZNF480, ZNF490, ZNF491, ZNF492, ZNF501, ZNF512, ZNF519, ZNF526, ZNF530, ZNF534, ZNF544, ZNF552, ZNF555, ZNF556, ZNF560, ZNF57, ZNF572, ZNF578, ZNF589, ZNF599, ZNF605, ZNF620, ZNF639, ZNF652, ZNF669, ZNF670, ZNF675, ZNF676, ZNF679, ZNF681, ZNF695, ZNF714, ZNF716, ZNF718, ZNF726, ZNF727, ZNF729, ZNF735, ZNF740, ZNF761, ZNF764, ZNF766, ZNF77, ZNF792, ZNF8, ZNF836, ZNF85, ZNF90, ZNF93, ZNF98, ZNF99, ZP3, ZSCAN16, ZSCAN20, ZSCAN30, ZSCAN5B, ZSWIM5, ZWILCH, ZWINT
Column: Table2.xlsx-Table_S2-2-Unnamed_9

Paper: PMC11649653 (part 12 of 19)
